Source: Rummagene, which extracts columns of genes from supplementary tables. Genes are given as human symbols even where the study used another organism, and not in the table's order.

Genes (34): SLCO4C1, SLC22A7, ABCC4, SLC15A2, SLC22A8, ABCC3, SLC28A3, SLC7A6, SLC7A8, SLC7A7, SLC5A12, SLCO4A1, SLCO3A1, SLC29A1, SLC28A2, ABCC1, ABCC5, SLCO2A1, ABCC6, SLC22A2, ABCC2, SLC16A3, SLC22A5, SLC29A2, SLC7A9, SLC16A8, SLC7A10, SLC16A7, SLC22A3, SLC5A8, SLC7A11, SLCO2B1, ABCC10, SLCO1B1
Column: v1.xml-Table_II-TransporterFamily

Genes (31): SLC28A3, ABCB1, SLC28A1, SLC28A2, SLC22A6, LAT2, SLCO2B1, SLC22A7, SLC29A1, SLC7A11, SLCO2A1, ABCC4, SLC22A4, SLCO1B1, SLC22A1, SLC15A1, SLC15A2, SLCO3A1, SLCO4A1, SLC16A7, SLCO4C1, ABCC3, SLC7A6, SLCO1A2, SLC22A5, SLC22A8, SLC16A1, ABCC5, SLC7A5, ABCG2, SLC29A2
Column: v1.xml-Table_II-HumanGeneName

Genes (25): ABCC5, SLC29A1, ABCC4, LAT2, SLC22A5, SLC22A4, SLC15A2, SLC28A1, SLC22A7, SLC15A1, ABCC3, SLCO2B1, SLC22A8, SLC28A2, SLC28A3, SLC29A2, SLCO4C1, SLC7A6, SLCO2A1, SLC16A7, ABCG2, SLCO1B1, SLCO1A2, SLCO4A1, SLCO3A1
Column: v1.xml-Table_III-Transporter

Genes (37): SLC5A8, SLC28A2, SLC7A5, SLC29A2, SLC16A8, ABCC4, ABCC10, SLC22A7, SLC5A12, SLC28A3, SLC7A7, SLC7A11, SLC28A1, ABCC2, ABCB1, SLC22A8, SLC7A10, SLC15A2, SLC22A4, ABCC1, SLC22A2, ABCC6, SLC15A1, SLC16A7, ABCC3, SLC29A1, ABCC5, SLC22A1, SLC16A1, SLC7A6, SLC22A3, SLC7A8, ABCG2, SLC22A5, SLC22A6, SLC16A3, SLC7A9
Column: v1.xml-Table_III-Gene

Paper: PMC4671632
